Paper: PMC3089633
Gene lists read by software from the paper's tables and supplementary files (Rummagene). Names were converted to human gene symbols, whatever the organism studied; row order is not kept.

Column: pone.0019641.s003.xls-Table_S1-Unnamed_2
Caption: eight genes were included in our platform, successfully genotyped and passed the QC filter (**Table S1**)  Comparison of the previous GWAS and the current GWAS. (XLS)  Click here for additional data file
Genes (7): CYP2R1 DOK6 ESR1 MEF2C NADSYN1 SOST TBC1D8
